Paper: PMC10662290 (part 1 of 2)
Source: Rummagene, which extracts columns of genes from supplementary tables. Genes are given as human symbols even where the study used another organism, and not in the table's order.

Column: LSA-2023-02128_TableS3.xlsx-Table_S3-Table_S3_The_top_20_genes_contributing_to_PC1_and_PC2; LSA-2023-02128_TableS3.xlsx-Table_S3-Unnamed_8
Genes (20): TMEM47 SERPINB9 GALNT5 LAYN SLC17A9 PAPSS2 EFS COL11A1 FASTKD2 AEBP1 CADM1 FBXO17 RHOD SLC7A3 PTEN PTPN3 GJA1 ATAD1 POSTN NEXMIF

Column: LSA-2023-02128_TableS4.xlsx-Table_S4-Table_S4_Differentially_expressed_genes
Genes (2474): MGAT1 CTPS1 TMEM178B ANKRD33B SEC61A1 SART3 ZNF740 ADSS1 DHRSX TTLL7 NBN RAF1 IFRD2 UHRF2 TNFRSF10D ARL1 DNAJC13 NAPG KLF9 DHX33 BTNL9 HHAT GLRX RASGEF1B KPNB1 C2orf72 PFAS BAG3 ARID3A TIPRL IMP4 PRLR FAM90A1 ANO10 U2SURP GALM EPHX2 TEAD4 BRI3 ZNF227 RBFOX2 ZNF280C GINS4 MMS19 ZNF22 ZNF644 RWDD2B UBE2Q2 ARHGAP1 CSKMT SURF4 ZER1 CPEB2 H4C16 REXO1 PEG10 CARD10 APOBEC3C INAFM1 BLVRB CCDC28A EXOC1 FGF11 ADCY5 WWP1 TBC1D4 FZD5 POC1B CLDN7 R3HDM4 HAGHL RBM47 PREX2 LARS2 NAV2 COQ8B BRCA1 CEP295 ERBIN RRAD HS6ST3 CARD6 SEMA3D ABCB7 EFNB2 VPS37A SAMD11 TTLL1 CEACAM19 TMEM8B ZMYM1 PSAP MYO19 IFT27 HMCES FBXO41 GLUL QRSL1 MELTF TMEM116 NUDT9 STX12 UBQLN2 CPNE3 TMA16 GYG2 RNF214 SMPD4 DCAF11 STK10 ZNF30 MYOZ3 NUP93 FAM219A ECI1 RAB3GAP2 CUL7 TLE2 ARHGAP44 ANKRD24 MAK16 PIBF1 BAZ1A PTGES3L-AARSD1 SLC2A4RG MRRF PRKRA EPHA6 H3C2 TRAIP NOP56 ZMAT4 SPINT2 COA7 KCND1 STBD1 TM7SF3 ALDH7A1 SERINC2 THAP7 BAG2 PTGS2 COL17A1 CAMK4 GMNN ZBTB25 FAM50A PPP1R16A PDP1 SET ITGB5 WDR19 PIGV ABCD1 RAP1GAP2 ZNF736 SMIM14 CHCHD4 FTO EEF2KMT ASL NECTIN1 COX15 SNX5 PRKAA1 PER2 MAP3K4 CDK16 HAUS6 HDAC3 EML3 NUAK1 KIAA1549L RCCD1 CHFR TARS3 NKX2-1 CAPRIN2 NKPD1 ZC3H8 C14orf39 PCDH11Y PRKAR1B ENOSF1 CMBL MOSPD1 RNF4 ZNF730 EBAG9 TSPAN17 SLC41A2 PIK3CB TRMT11 MAP2K2 CENPK PYCARD AMDHD2 NCCRP1 C1GALT1C1 CDA SCML1 TMSB4X EIF4G2 PIP5K1C LIMS2 TMX2 TNFAIP3 MOSPD2 SULT2B1 UBR5 ATF5 SNX9 FANCC SCAMP4 ZC3H15 TESC TOP2B WDHD1 SLC4A8 GDF7 ZNF185 RELL2 TTYH2 EVX1 GLG1 PRRT2 EPB41L5 B3GNT7 CCDC47 PHKA2 GRIA2 CAMKV COL19A1 H3C15 TLE6 DPP7 DMC1 TFAP4 IGSF9 MAPK15 PSMC3IP ACOT11 CYP2E1 B4GALT5 P4HA2 C2CD4C SEMA4B ABL1 RBM10 PPP3CA SLC7A2 KCNAB2 ERCC6L2 IGFLR1 ZNF256 SPRED3 THUMPD3 SVIP UBXN11 GPRIN1 KCNJ10 PUS3 SEC13 TP53BP1 HTRA1 PGBD2 HS6ST2 FANCD2 CCDC149 SLC25A41 MRPL17 MYLK PTCD2 POLA2 SHTN1 OSR1 MYO9A CYYR1 KIAA1191 TTC3 ESR1 KIAA1143 BAG4 PAK3 LSM4 ZNF177 IDO1 MAP7 ZMYM4 SLC17A5 MALRD1 ADGRG2 STOML2 NRDC TMF1 ALOX12B CCM2 CXorf38 ROCK2 TIMP1 PRPF19 MGME1 FAM13A STAP2 TECPR2 POU3F3 E2F2 DIO2 CEP128 SPHK1 CHRNA5 ASMTL ERAL1 MAPK11 ARL15 LCORL CTSO RPL22L1 GPR153 TMCO6 TTC39A ALKBH7 FABP3 KCTD13 ACAA2 CDK2AP2 CACTIN INAFM2 CALU PXMP2 HOXA7 ARG2 PPP2R3A PLXND1 SEL1L3 CYP26A1 CLNS1A SLC67A1 MRGBP SLC5A6 PNRC1 SEMA3G SMC4 ATP5F1B GOLGA5 DYM TRMT9B FOXO1 KCNK6 CAD ILRUN ADGRG6 DST IMMT SLC29A1 COL18A1 ARFGEF2 IQGAP2 RAB6A DDX56 LEFTY2 QSOX1 UBL3 FNDC10 PRRC1 SLITRK5 PGAM5 NOL12 TSN RMND5A SELENOT MRPL11 TMEM214 TMEM263 PALB2 CDK4 ADIPOR1 PGPEP1 EPB41L4B LAPTM4A CHD2 DCXR PDZD7 STARD7 THAP5 MAGEE1 PCDHB5 YEATS4 MORC4 CCNE2 SAT1 LSM14B S100A10 SMC3 BSDC1 HNRNPA2B1 TTC14 EMD SLC25A12 SCUBE3 SLC13A5 SNCG KY BCKDHB SLC68A1 WDR6 ATP6AP2 LRATD2 TNFRSF12A DDX47 DNAJA3 BROX APOLD1 TK1 MCM10 ZNF407 ESCO2 SHKBP1 PLIN4 NLGN4X CRIP2 USP3 NANOS1 SKA1 NREP METTL16 PRKD3 LRRC27 PIGO LGALS1 EZH2 TOR3A F11R PLCB3 PTP4A3 FBXO17 SYCP2 ARPC4 NUPR1 INO80 ZNF649 PTPN12 IFIT1 KIF13B LDOC1 SH3GL1 RTL8A NUDT21 H4C3 FUZ RCN2 NUP155 CPT1B AGTRAP GRAMD1C EHD1 NUP50 DHCR24 TMSB15A SLC35A2 AFF3 STMN3 EEF2 DLST WASHC5 LMO3 ZCCHC18 TPST2 ZNF160 FN3K MRPS9 MAP3K15 LIPH KCMF1 NATD1 ETS1 BBLN NUAK2 HSPA9 NUCB2 OGDHL BORCS7 LRRFIP2 BCR SBNO2 PARP8 GSTM2 SLC1A1 RSPRY1 IMPDH1 COL2A1 ZNF688 DAP ASAP3 ZFP36L1 RAC3 HSD17B6 CHPF SNAPC2 SLC16A7 SUPT6H TRMT1 PWP2 CCDC160 DHRS1 ZNF329 CDX2 EPM2AIP1 SELENOM KIAA2013 STX5 KMT5C SEMA6D LMBR1L EBF2 HMGB1 CHRD FAM171A1 PUF60 CNN2 CD207 LIN52 HOXC10 CCDC106 RGS20 DCLRE1A WBP4 HNRNPM PCDHGB1 SPG11 TRAM1 S1PR2 APOBEC3B CCDC186 KSR1 OLFML3 SGSM2 UBE2A PAX2 PCSK5 LRRTM3 DHRS7 CDC45 COL4A4 MARK4 MED14 COTL1 DHX9 POFUT4 KIF18A POLR3K RRM2 ARRB2 ARFGAP1 CSMD1 NBDY WARS2 CCDC138 SLC25A27 DONSON BCAS4 CDK5RAP2 NSFL1C XPNPEP1 RUVBL1 TOB1 SHC1 EBF3 SGK1 VPS8 SSBP2 HSD17B8 POSTN LINGO3 LRRC58 UCKL1 NUP88 TMEM248 BCS1L ZWINT FAM124A KCNH8 TSPAN31 DLX5 TRIM62 NFIB H2AZ1 ARHGAP32 TIMMDC1 GSTCD IL17RA GCLC APLP1 DERL1 ICAM5 SLC38A12 GPR37 ANXA5 PSME1 MAPK12 HIRA ID2 IL20RA CCNG1 PLPPR3 NOC4L DHRS2 PNPT1 TSNAX MLEC ADGRG4 TRPS1 MPND TMEM107 FAM89B MAP6 GABARAPL1 CUL4A PHF19 UBQLN4 RTEL1 PSMA7 HOMER3 ENSA ZBTB2 MXD4 RAD50 MAF WDTC1 GDI1 EFNB1 PACSIN3 GNG7 PICALM GNG11 BRIX1 HES4 TAP2 RAB1B STEAP2 CAMSAP3 ATAD2 APTX VCAM1 SRPRA TMA7 GSTO1 RUNDC3B RANBP9 DPY19L3 ZNF772 CBX2 COLEC11 HSD17B14 TMEM79 MT1F OSGIN1 PABPC4L CCDC33 ZNF503 ANAPC16 ZNF599 NET1 MAZ IGSF8 COQ10B MKRN3 GEMIN5 NEU1 YPEL5 SLC7A10 GIPC3 SLC35B3 OTUD5 OSBP TMEM130 HERC4 RAMAC CACFD1 AP3S2 INSYN1 TUBA1B CD302 EXOC8 SH3GL3 LRRC32 XRCC1 NRBP1 NDC1 ADAT1 ATXN7L1 CC2D2A COMMD9 DEPTOR GPX4 SERPINH1 PHACTR2 SAR1B LMTK3 LDHB DUSP8 NCOA4 ADAMTSL1 AGL L3MBTL1 IDH2 PAQR4 CKAP4 CORO1C ZNF449 JUND TRAF3 OCRL SUCO SNX12 EME1 VAMP7 SLC7A3 BMPR1A HACD2 FREM2 CALHM2 RASGEF1C USP9X C1QBP DENND2C GOSR2 HEYL SLCO4C1 AKAP9 SLC16A14 OPTN TPMT TEDC1 DAPK3 TLNRD1 CRIPTO PLAAT3 SNX3 FLI1 IPO4 SRSF1 WWOX KATNB1 ALG1 MAN1A1 CDKN1B DDX18 KIAA1614 NCAPH2 DDX60L CILP LAMA4 BCL2 ADAMTS1 RAB18 BLCAP SLC25A19 ZNF718 GLMP DNAJB2 MTMR10 SNCA BDH1 TRIM74 IL11 TRAFD1 CTSB ERFL PACSIN2 BLZF1 ATXN1 OXSM LRCH4 GNAI1 IKBKE DEGS2 STK11 WDR20 AURKB LMNB1 AFAP1L1 CASP8AP2 RXRA TRAF5 PHYH NME4 COL4A3 GALNS KIF15 CDCA7 ADRA2C SCN1B HNRNPH1 DPYSL5 TP53INP2 AKR1A1 WEE1 PDLIM1 MYDGF HOXA5 AHCY BICD1 NUMA1 EPHA4 ANTXR2 TINCR OVGP1 KAT2B MARCHF2 RABEP1 REEP6 ABCB1 FAM3C TPBGL DNAH11 TMEM47 RAB9A SPIN2B ARF4 MRPS22 NIN XAB2 CIAO2A CDC42SE2 ANKLE2 AKT3 DEXI H3C4 KLHL36 POLE GEM ARCN1 SYNJ2 MBTD1 MRPL21 LRFN5 IDH3G TSFM RAPGEF2 CASTOR1 POMC H3C8 PHF8 RBFA CNPPD1 LCLAT1 SIGMAR1 NUDT5 APOBEC3G CCDC15 SREBF1 DUS4L MBOAT1 NME1 PLEKHD1 NUCLEOLIN PITX3 LARP1B PIP4P2 TRAPPC1 LRP10 ALKBH8 HAPLN3 SERTM1 WDR90 PHLDA2 OSR2 ZNF816 FEM1C MCOLN2 BTN3A2 WNT3 PIP4K2C DDX49 ZNF197 STX8 KCNQ1 NMUR1 NAT10 GUCY1A1 MYL3 RUFY3 NOLC1 PDAP1 NUP85 UTP20 GAB3 SMIM20 GLOD4 ZFP1 ARMCX3 BCORL1 E2F8 SRPX CALM1 TMEM43 CACNA1I IGFBP4 FLOT2 OGA SLC2A14 SPIRE2 DOCK6 ROBO1 PCDHGA10 ELAPOR2 POGLUT3 MIER2 BARD1 MIX23 PRKDC RNF24 TENT5A PRSS8 MLH1 AKR1C3 APC2 PASK MEMO1 SUMF1 PROC MAPK4 PCDH19 GTF3C4 TTBK1 H4C12 MAP1LC3C HECTD2 EYA4 PMS2 DPYSL2 NEB RAD23B ARFGAP3 PPA1 ELOVL4 ARL6IP6 FAN1 SLC25A43 LAMP2 MAP2K7 ETFB CSPP1 HCCS DLK2 CHAF1B CAPN5 MRM2 FAM162B SH3BP5 SELENOI ACADL RAD21 MYO1D PCP4L1 VEZF1 MCAT PLIN3 RAB39A MYO18A HSD17B3 NPM1 LUZP1 LRR1 MOAP1 INSYN2B LHPP WNT10B HAPLN4 SETD6 CENPVL2 SMIM10L2A TMEM163 TRPV4 PLPPR2 RND3 AARSD1 MAPKAPK2 ALS2CL INPP5F TNPO2 RASA4B CAPG DPP9 VPS35 WBP11 PIGW PDE3B MAPK8IP2 PDGFRA SLCO4A1 CCP110 PER3 LETM2 BRSK2 CYB5D2 COL6A2 IFT56 CAMK2D METTL8 FBXO45 MT1X LRCH2 KLLN NFX1 NXN COX11 EDEM2 MTMR1 CA11 NPR2 JPT2 SH2D2A LLGL1 AASDHPPT SFXN1 TMEM127 BBS9 FOXO4 SEC22B ZXDA NCALD FCGBP TMED9 LRRCC1 MON2 MRPL38 PA2G4 TRMT2A ZBTB39 ARHGAP11A ELL2 RPUSD4 JAM3 RIF1 MPPED2 MYO10 MAEA RAD9A KCNH2 LAMP1 NUP205 PCYT1B DYNC2I2 ARAF CAMTA1 STAC RAB5B RIMBP3B ERBB2 ANAPC2 RPA1 USP37 ATP11C PTCHD1 COPB2 CORO7-PAM16 VPS54 MCPH1 HAND2 IRAG2 ABCA7 SEC24D ORAI1 MAGED4 DCLRE1B TRUB2 ZNF536 GALNT18 KXD1 TRHDE CDKN1C PRSS12 PCM1 SLC39A11 MMS22L CCNJ LIMK1 GSAP FZD6 GRAMD2B HAGH RPRD2 LPCAT2 BRIP1 LGALS8 SRSF10 NOG ZNF219 TOMM40 ADAM22 COG3 LXN PTPRS MT1M ODAD4 MRM3 PEX26 CDC25A TTYH1 KLHL18 NAGPA ZNF652 PIM2 PITPNM2 ELK3 PATJ FRS2 NSD2 PTH1R RNF20 CCDC167 PTGES2 RELN PLD1 EPB41L1 ZNF232 DDIT4L YPEL1 CTNNBIP1 RNF40 EVI5L PNMA8A FBXO44 RHOT2 SAXO3 SUZ12 SLC4A2 GPHRB RAMACL NOS3 STAM2 ZNF700 XPO5 FAM234B MCM3 CORO7 MOSMO NAGK ZNF555 ATRIP MBNL1 DNAJC6 RAB9B PEPD DUT UXS1 COPG1 PRMT5 CREB3L2 ZNF23 SESN3 LSM6 SYT12 LOC730098 ESPL1 GPR157 CAMK2B GCDH APELA FCGRT PROB1 GPR160 ME2 AHNAK2 ZNF664 PDE4A AIMP2 TACO1 TTL PHF3 RNFT2 FBF1 TJP3 KATNAL2 ARPC1B TOMM40L WBP2 MMP15 NUDT11 ZNF33B CHIC2 HACD4 TUFM NARS1 HOXB13 BFSP1 FHIP2A FUT4 DBN1 PDIA4 PORCN ZNF19 SERBP1 DLK1 TOM1L2 RASL11B BMP4 PDE6D ADPRH TMCC2 GREM2 PCDHGA8 TMEM220 DDN NPR3 TMEM168 PDZRN3 ZNF606 FAM168A BLM NOP14 EFS CCDC126 CD8A PCDH20 CSRNP1 FBXL12 SH2D1A VHL PLOD1 PPM1H ABCB10 ISM2 TERF2IP MKNK2 SLC35D1 ZNF775 CHD9 RYR1 ORC1 CHIA HMGA1 CBX3 STK38L SPDL1 DHX34 F8A3 NPTXR H2AC11 MLLT10 SRP54 MRTO4 MCTS1 RAN ZNF594 NGFR CD81 ADA2 NEMP2 ZNF706 ARMCX5-GPRASP2 EFHD1 STX3 FGF2 ZIC5 NTHL1 SLC43A1 DHFR PALS2 BMP3 USP40 IRAK1 WHRN DDX21 SESN1 TCF19 TUNAR CREB1 INVS TAOK3 SAXO6 IPO5 DCPH1 OST4 GPS2 TXNL4B SUMF2 P2RX2 PLEKHG4B NECTIN2 RECQL4 B4GALT4 MID1 CPED1 IRGQ P3H1 CALCR KHDC1 DSTYK CPT1A CRY2 MBTPS2 ATP6AP1 IRS4 ANKRD13B COQ4 BEND4 HMGN2 CRTC1 TIMM21 SAT2 MACF1 ETF1 RAB36 MTG1 UNC5C MRPS25 PNMA2 CCAR1 EXT1 ARF6 KIF1B PHF10 TFDP1 HID1 ZSWIM3 ZMYND19 FADS6 ZNF724 LIFR GCNT4 MFGE8 RAB4B RRBP1 RRM1 LRRC45 AGFG1 KCTD8 SFXN4 AMPD2 MAGED1 KDELR1 RBPJ PLPP1 RIPK4 FANCI YIPF2 TRPC4AP UBTF TGFBR3L MSX2 PKMYT1 C21orf58 PLAAT4 DNAJC15 TCEAL9 GNB1L CIMAP3 PYROXD2 CCN1 SPIN1 STIM1 HEY1 RAB32 NEFL COG6 PLAAT5 TTPA HOXD8 TMEM39B KIF20B THG1L GRB10 GPATCH4 ASCC3 ITSN2 NT5C2 EGF ZNF518A CRYBG3 MKRN1 SERGEF PHETA1 COQ9 RYBP JAK1 HSBP1L1 ERP44 PLD3 AZIN2 HACE1 NMNAT2 KLC3 SEMA4A SHMT1 TXNDC16 TGM2 YJU2 HERC3 PLS3 USP1 SLC2A12 TMEM164 LIG1 LGSN AP5B1 HACL1 MCUB DDX59 PID1 SPTBN2 TAPT1 CDK2 MRNIP TMEM259 PDSS1 GPKOW PCGF1 SLC35G2 FAM120AOS PARM1 LHX1 RASGRF2 CCND2 ARF1 PDE4DIP SLC6A16 TAFA4 PSPH PGM1 ANP32B STRA6 PAICS TRAPPC5 CYRIB BICC1 RAB28 CLCN4 PRPS1 SYNM ARMC1 PIK3C2B RILPL1 GCA RASA4 H4C9 BOP1 SEC23IP NFE2L2 CTBP2 DPY19L2 CTSC RAB3B RAD51AP1 ANKFY1 SEC24C MOCS2 LRFN4 HOPX DEPDC1 MYO5C DIAPH1 LMCD1 STK26 SUSD5 C3 H2AC20 PCLAF HOXB2 SHISAL1 ETFDH SLC41A3 UBE2E1 IPO9 ATP2B1 BCLAF1 MRI1 PLEKHB1 NKX2-2 RNF187 FAHD1 TIPARP RHNO1 RAB6C TUSC2 GALNT10 LY96 TEAD1 MRAS SPRYD4 TP53I11 KNOP1 FAM216A LAMB2 NDRG1 SART1 NPTN UNC119B MAP2 MIB2 KIF3A TBL1XR1 RAB34 DACT2 IGBP1 LIMD2 ZNF572 SHE FCHSD1 SMC2 ZNF493 SMAD9 RHOC SYN3 ACSL4 RAB11FIP4 SCLY NIPAL3 SH3RF1 SMYD4 TOM1L1 PDE4B ARL8A OGFOD1 TOLLIP BRI3BP SIVA1 B3GALT9 HILPDA GATA3 HPD MTM1 TM2D1 GFM1 CGNL1 FAM43B CC2D1A ZBTB4 MAGI3 ZNF346 CES3 POU5F1 BLACAT1 IQCC DCBLD2 ZBTB18 ZFP69B DNAAF5 ARHGAP36 TMT1B ANKRD9 KMT5A PAOX H1-3 HHIP HABP4 TMEM87B FPGT PIK3IP1 AP1G1 ALPK3 RGS9 DCAF4 MRPS27 NFATC3 MGST3 PRDX1 ARL4C EXTL3 ADAMTSL5 E2F3 BACE1 FAM241A ADGRV1 TPP1 GNA13 TBC1D24 ZNF385C MAGED2 YIPF5 TUBA4A HSPD1 CSMD3 DOC2A CKB GATA2 ZNF518B TMPO L1TD1 ZNF282 GRM8 CHD5 GJA1 CNPY2 ZNF343 SNTA1 CCDC141 ANP32E OXSR1 NDUFA9 SARM1 IQGAP3 MVP EXO1 AIP SDK1 ATOSB LAMB1 ALG13 TLN1 RBP1 DIPK1A USP6 TIFA TESK2 POU5F1B ITGB1BP1 FDXACB1 NIPAL2 TRIM9 SIRT3 DLAT USP25 CCDC91 DENND2A NRBF2 ZNF462 ZNF75D HIC1 SF3A2 RTL8C CCDC34 AP5M1 WWC3 CTSF PPP3CB SPMIP6 MEIS1 H3C14 KDM7A CPNE2 MYO6 TSPAN13 PGM3 HIRIP3 CORO2B RTN1 MYBL2 SLC7A1 BAZ1B SMS PGAM4 SERHL2 PTCH1 BRD8 NCOA3 TRNP1 KLHL14 LRRC42 SCLT1 SLC45A4 PIH1D1 C13orf42 RAB15 SMIM10L2B CAAP1 EBF4 SEMA7A E2F7 GATB UBC CXXC1 SIK1 TAF13 SYT6 SNX25 EIF3C FXYD6-FXYD2 RAB1A SYT11 ROR1 FAM47E-STBD1 TMCC1 SEMA6B NMI ZNF770 IMPDH2 ZNF367 ITGA9 CNTNAP1 HMGB2 THPO ACSS1 CDCA5 MYCL GNG5 PPP1R1C RBPMS CCDC69 CDKL1 SETD4 MYOF NUCKS1 ATP6V1C2 RRP1B MME GORASP2 SEC61B TMEM14B ANKS1A GEMIN8 SAC3D1 HCN2 PARP3 SNRPD3 EEF1A2 TCF4 CCNYL1 LRRC4B ANKRD28 USP32 ZFP90 PURG TCF12 ANXA11 PIPOX TRIM66 CD276 PLEKHG1 KHNYN ACACB AJUBA ARMH4 SEPTIN3 DDT CDH24 MRPS34 ACCS TTC38 CEP63 PUSL1 HRAS GLUD2 PMPCA BTRC SMPD1 OARD1 GADD45GIP1 RPS28 LINGO1 TONSL ATG16L1 C19orf25 XRCC3 VCF1 TTC8 MPV17L2 NRTN TBCB RFESD PIP5K1B KAZALD1 ITM2B DPP3 QTRT2 EOLA2 PAXBP1 SSBP4 EFHC2 TBC1D15 ASCC1 CADM1 FICD CHST2 KIAA0586 GDAP1 SH2D4A MCM7 H2BC12L KIF22 HMX3 DTL TNFRSF19 PRPF38A RBM19 LOXL2 TMED7 SLC25A44 SPTAN1 ARHGEF18 COL11A1 SLC2A13 EPM2A ZNF544 NUP188 TMED1 TGS1 PLPPR4 PSIP1 HPS3 CRYM WFS1 MCM5 PTPN3 FOXD3 GATM ACER3 ANAPC1 AOC3 TMEM63C NFIX NLGN3 DCAKD ZNF287 MCM4 CEP43 SLC2A3 SH3KBP1 SLC17A9 UROS P2RX5 ZDHHC9 LRRN3 TOP3A ABCC4 KCNK9 STX4 ENTPD4 KIFAP3 SLK SLC25A6 CDKL5 MAP7D3 NFATC2IP FEN1 PRRX1 BLOC1S3 CLIP2 PALD1 NLE1 FAM3A CFAP95 ZCCHC14 MUTYH ERF RASGEF1A RCC1L SUPT16H SLC25A30 PIAS2 COPA TRIP13 ADK SMARCD3 PLEKHH3 CELF5 WTAP WDR62 PKM GOLT1B EMILIN3 LCMT1 RLIM KDM5B FOXA3 CSTF2T RAP1GAP MSANTD7 CRACR2A EIF5A LRFN1 SORD AKR1C1 CERS4 FMN2 LBR IL4R RAB43 MCMBP PTEN TROAP ZNF217 ABHD4 GNB4 RIMBP3C SCML2 RHOD NRAS CDK18 RECQL FILIP1 ARRDC4 TASOR TRIP4 ICE1 EIF3A GSN GPC3 CEP290 VAT1 C19orf12 LARP7 UNG NKAP CYP1B1 SIAH1 CFAP20DC LEO1 GID8 TMEM219 LYRM7 MDFIC TENT5B TRAPPC6A NELFA BTBD2 BRWD3 GSTP1 RNASEH2B ONECUT2 HCLS1 SURF2 USP47 SPOCD1 KALRN DHX38 HSP90AB1 MT2A KCNC1 HOOK1 SIN3A MEIOC SLC44A3 CNN1 CALCOCO1 PNMA1 FOXN4 POLD2 UBFD1 ADAMTS9 ATP7A METTL17 TPM3 TCTN2 XPO4 DDX46 GOLGA3 ANKRD18A NOC2L EIF2B4 PRCP MEIOSIN BZW1 VPS37C TPR ALDH9A1 SCN9A C9orf72 H1-4 CHPF2 LTBP2 MAPK10 FAM241B TRPC4 TEX19 H2AJ CENPVL3 PACSIN1 NACC1 CLSPN SLC12A2 ABHD17C RRP7A PLEKHO1 CPEB4 SERPINF1 ST8SIA5 PAQR7 PTPRU DNAJC9 DRAP1 FOXP2 MRPL42 GRIK4 EIF2AK3 CASK AK4 RHBDD3 C2CD3 IFI6 SCRN1 ARSD BET1L CNR1 P2RY11 RAP2B HPSE H1-10 CEP44 TGIF1 MYH9 NDUFS1 EPSTI1 MEIS3 PRIM1 IVNS1ABP PLXDC1 GAP43 SMAD7 HELZ2 UCK2 AP3D1 ELFN2 ANP32A SDR39U1 SERPINB9 PAPSS2 CEP250 PJA1 HIBCH GALNT12 ATAD1 CALD1 MICALL2 ZNF622 ACVR1 VMP1 IL6R CLDN23 H3C1 QSOX2 RAI14 ZNF275 TPRG1L STX2 IRAK3 SACK1G ZSWIM9 PRXL2A OAS3 YAF2 FREY1 TFAM ACSL6 EXD3 ZC3H6 CENPF BDP1 DACT1 TEDC2 TAB3 CCDC57 PPM1F CENPM TBC1D14 OPHN1 TUBB4A ZHX2 B3GALNT2 EXOC4 USP46 DDX27 ADRB1 SKP2 KLHL17 RANBP1 SIPA1L1 TMEM9B TTN PAX6 CRMP1 LRRC40 SEC24A GART BNC1 CLCN2 CREB3 GJA3 FKBP1B TMEM205 TYMS MRFAP1L1 JARID2 CCAR2 ZFX SLC44A2 SLC19A3 MAN1B1 EXOSC2 QPRT SLC2A8 NADK CDCA2 TIGD7 SDC3 GNL3 TMOD1 REPIN1 ANXA1 ARHGEF37 SLC27A1 PIP4P1 SLC25A40 WSB2 RANGAP1 CHI3L2 NCAPD3 KCNQ4 PTGFRN TAGLN3 PRDX3 ACADM GALNT5 HCN3 CDKN2D CDC34 TBC1D23 DAPK2 CCDC169 HMGXB3 LSM14A YIPF1 RABAC1 PRKAR2B NUP160 PDS5A ZCCHC8 SEMA3E SLC27A2 NAGLU APOE CYP1A1 ZFR2 WIPI1 PPT1 RRM2B BRCA2 GSDME FXYD6 QRICH2 THADA TRIM14 UGGT2 P2RX4 ADAM19 MYO1B MTDH SOX5 NTN4 HOXC11 MCM2 CD99L2 WDR27 ATP6V1E1 KCNK1 IVD MRPL1 SLC9A7 OGT IRF2BPL TRMU LNPEP PCDHA3 ZNF236 TLX3 PDGFB PDGFA NKX2-3 CPT2 EPHA10 FMC1-LUC7L2 MRPL49 FOXM1 GTF2H3 GSDMB HASPIN RFC3 HK2 RNF157 RELB SIPA1 HLA-E GRIP1 SSRP1 ARHGEF6 H4C2 SOX4 UGP2 NDUFS2 FBXW4 SASS6 DNM2 MLYCD ACSL3 PRELID3A SLC37A4 KDM4B DARS2 RND1 UBE2B CASZ1 AK2 SLC36A4 SHLD1 MRTFB ACBD3 REEP1 PHKA1 TNNT1 CNOT10 JAG2 PKN3 PLP1 POLD1 DHRS13 DAB2 PDGFC LGALS12 ATXN7L3B POLD3 EML5 SAMD8 RPL39 SLC16A2 IAH1 GOLGB1 PURA SLIT3 MMGT1 PHB2 ITPR3 SLC67A2 ATCAY SFT2D3 GBA1 EEF1B2 CRIPTO3 ENTR1 MCU DMGDH RTN4RL2 CDCA3 CEP68 CHODL FBLIM1 COLGALT2 RAP2C HEXIM2 FAM234A VRK3 ZSWIM4 EGR3 PATZ1 C1QTNF12 YIPF6 C8orf76 ATP9A CDKN2A TIMM17B NXPH1 MRPS16 RNF181 MOB4 HINT2 ZNF704 RNPEPL1 NCAPG2 KIAA0753 UTS2R LRRK2 SEMA4G MTF1 TLE1 ZNF404 RCN3 AP4S1 H4C11 DPPA2 RHOB SATB1 MDN1 GRAMD1A XRCC2 MCCC1 CHST6 IRX2 FUCA1 SHROOM4 PLA2G15 NUB1 GASK1B SPTY2D1 GPATCH3 MYOM1 MYO3B MMP24 TSPYL2 ATP1B1 POFUT2 IFT38 OSBPL5 AP2B1 S100A13 SELENOS SEC22C NUFIP2 PIF1 SLBP TBX2 STAG1 FBXL6 SH3GLB1 GPAT3 SDHA PNPLA6 AHR CS RGS14 ATPAF1 KMT2A DCUN1D4 OTUD3 FIG4 CST3 UTP15 ARK2C WDR13 FIS1 NAA38 RMI1 MRPS2 CNTNAP3B DTYMK SLC2A11 MFSD12 PPEF1 FAM8A1 ERAP2 SSR2 DCLK2 ABCG2 C3orf70 CSE1L GPI IL32 PRKX ATG4D KNTC1 COMMD6 GPRASP3 ZNF214 FLT4 EED SLC39A6 TPI1 CASP8 RHOBTB1 NAP1L2 NFKB2 DMD NID2 LPXN VOPP1 FADS2 NAALAD2 TPCN2 SLC43A3 SHC2 HOXD13 ZDHHC2 GPR88 GSDMD SUGP2 D2HGDH ATG4A APH1B KCTD21 SLC39A1 RAB11B TRAP1 LCP1 H2AC12 MFF PIAS4 NEDD4L PHOSPHO1 CCDC51 SCAMP2 XKR8 RCC1 UQCC2 SPIN4 NTN5 CEP162 LPL PCDHGA1 SNAI1 RFC1 UBAC1 ELAVL2 NUCB1 PLD5 GNG2 SNAPC3 OSMR NUDT10 PRICKLE3 SPCS2 FRMD6 DENND2D EZH1 CA2 EXOC6B IL13RA1 MBD2 NAA50 PIK3R2 WLS MAGOH BCLAF3 PCNA CHP1 PEX19 PVR NCAPG YY2 PLLP PCDH11X MPDZ SLC37A3 FARS2 CTR9 AKAP5 PRIMPOL ADAMTS5 RFC2 GNAL YWHAZ OSTM1 CHIC1 RFT1 LUC7L2 HLCS SLC25A3 SERINC5 CFAP300 ZNF440 PLOD3 PPIF DNAH1 TRIM65 PFN1 CHD3 HCK CERCAM RAB11FIP1 NHLH2 FADS1 DEK SYNCRIP OLFML2A HDGF TUBB3 GRPEL2 SYT17 RAD1 CRACD SPNS1 NDEL1 SPINT1 TRMO PINK1 RPL8 ZNF780B RFFL ITM2C DLC1 SEC31A WDR45B CD40 SHLD2 ADSL
